Source: Rummagene, which extracts columns of genes from supplementary tables. Genes are given as human symbols even where the study used another organism, and not in the table's order.

Genes (5): PMS2, MSH2, MLH1, EPCAM, MSH6
Column: ogs-24120.nxml-Table_4-Mutation

Paper: PMC11424185
